Paper: PMC11272476
Gene lists read by software from the paper's tables and supplementary files (Rummagene). Names were converted to human gene symbols, whatever the organism studied; row order is not kept.

Column: fimmu-15-1384354.nxml-Table_2-Category; fimmu-15-1384354.nxml-Table_3-Category
Genes (14): CYP19A1, THBS2, PTGS2, BCL2, CASP3, PGR, CASP8, IL6R, CASP9, ESR1, BAG1, TGFB1, TIMP1, JUN
